Paper: PMC4374044
Gene lists read by software from the paper's tables and supplementary files (Rummagene). Names were converted to human gene symbols, whatever the organism studied; row order is not kept.

Column: nihms629795.nxml--Gene
Caption: on prior studies demonstrating mutations in each of these genes in MPNs and/or sAML (**Table 2**)  Putative driver somatic single nucleotide variants (SNVs) validated following whole genome sequencingFor each SNV, the normal gene function, effect of the mutation (if known), and the variant allele frequency (VAF) at each of the three disease stages is shown. Abbreviations: PMF, primary myelofibrosis; sAML, secondary acute myeloid leukemiaJAK2U2AF1MYBASXL1HCFC1IDH1RUNX1
Genes (7): JAK2 RUNX1 IDH1 U2AF1 HCFC1 MYB ASXL1

Column: NIHMS629795-supplement-2.xlsx-Supp_Table_1-Supplementary_Table_1
Genes (57): ASXL1 IKZF4 GATA1 USP6 SF3B1 HUWE1 BAP1 HCFC2 ADAMTS12 TLE4 DNMT3A SMC1A PHF6 TET2 ETV6 KDM1A CEBPA KDM1B KIT JAKMIP3 HCFC1 SRSF2 ZRSR2 CROCC WT1 CBL SCAI GATA2 FLT3 SETBP1 N4BP1 ZFHX4 TP53 TRIO MYB NRAS MPL STAG2 NF1 KRAS RPL9 IKZF1 IDH1 SMC3 PTPN11 SH2B3 NPM1 PTEN RUNX1 CHD4 PNPLA7 IDH2 U2AF1 EZH2 CSF3R JAK2 PARP4

Column: NIHMS629795-supplement-4.xlsx-Supp_Table_3-Unnamed_6; NIHMS629795-supplement-4.xlsx-Supp_Table_3-Unnamed_36
Genes (30): ING5 RNF19B CDKL4 IFNA21 RPL9 ITPKB ASXL1 CRACR2A ARHGEF40 KLK9 HCFC1 RASL10A ZFHX4 N4BP1 TRIO USP6 MAGEB3 WNT7B ARHGAP31 ABI3BP U2AF1 CDC27 HECTD4 IDH1 RUNX1 JAK2 GPNMB RETREG1 TMEM92 MYB

Column: NIHMS629795-supplement-5.xlsx-Supp_Table_4-Unnamed_6
Genes (356): TRPC4 PHRF1 CTNNA3 AFDN PCOLCE2 GFOD1 GRID2 AIFM1 LRRC9 TPTE ZNF726 ARHGEF11 MTX2 PPP1R37 NCKAP5 PTPRS FGD6 TCF7L2 GALNTL6 VEPH1 FSTL1 CDK5RAP2 PAX1 NTN1 QKI ZNF717 ZDHHC11 LRMDA TRIM11 OR13F1 PNPLA4 ZNF75D CLRN1 TMEM268 DSN1 TTC28 CREB5 GNB1 OGDHL NR2F6 FRMD1 CDH8 INSIG1 HSPA8 MAPK3 GPC6 DENND3 SIPA1L2 SLC15A5 PTPN4 GPR26 FSTL5 INPP4B PRKAR2B OPRL1 MRPS22 PAH CNTN5 FOXL1 SGCZ ROBO2 CYTH1 EVI5L BRAF ASIC2 MRM3 ZSWIM5 BNC2 GFRA1 MBD5 RAMP3 POF1B CFAP69 NBEA ZNF536 AKAP11 FMOD HS6ST2 EML1 ZNF385D TMEM132C FOXK1 PLA2G2C IDUA CEP112 UNC13A TSSK3 FGF13 CASS4 ODAM RHOJ NEDD4 PMEPA1 GCM1 EXOC4 SLC24A5 PDE4B SLC25A12 APOLD1 OPRPN CADPS2 DUS4L PDE4DIP DCAF8L2 DACH1 KCNH5 CLIC5 TM9SF3 ADGRG4 TDRD1 THSD7B CD200R1 SATB2 CIBAR2 AKAP13 CSMD1 DGCR8 NABP1 VAV2 KCNMB2 FZD8 DAB1 FLI1 NTM CACNA1I NAALADL2 DCHS2 RBMS3 CCDC34 SYT9 FBN1 ACSBG1 ACER3 H2AC16 RASA3 SESN3 KCNT1 PABPC5 GRID1 EFCAB5 GPM6B SLC1A6 MAP2K3 TNKS EXOC6 C8orf34 DNAH3 DMRTA1 SEC16B TP53BP2 NFIA SP140 OXSR1 IVD MUC20 RAB9B STX8 PLG RAPGEF4 LSAMP VCL ABI3BP NR5A2 NOL4 WWOX ERBIN HFE MUC12 GREB1L FYCO1 LRP2 RNF150 ENDOD1 CACNB4 SLC25A26 HOPX PTMA UQCC1 NUAK1 PRKN GPSM1 LNX1 ZNF676 OSBPL5 TMPRSS3 SGCD FMN2 HOXC4 SLC3A2 PSMC4 MBNL1 ABCA12 YWHAH NCOR1 NRG3 LHFPL3 FBXL7 DCC ARHGAP32 PLB1 CHST8 NALF1 EYA4 AGBL1 FOXP2 RPS6KA2 PWWP2B FAM110B GAB1 CPE RALYL PCGF3 KCNIP4 IQCJ-SCHIP1 LRP1B SLC9A9 ACTN1 SLC1A7 SPPL2B SLC16A7 COL22A1 DEPDC4 SYNPR FUT9 LDB2 MACROD2 KCNK1 TAF7L EPHA6 SHFL SH3BP4 PALM2AKAP2 SGMS1 TUBA4A TCF12 TMOD1 SLC25A47 TBC1D5 ADAM12 FANCI ZNF705G NCKIPSD CXCL13 ASTN1 SLC7A10 IFNGR1 PSG1 CCDC148 DMD CFAP20DC CRHR1 ARAF PRDM5 RGS22 MED10 RNF24 TMCO4 ROR2 BMPER AKAP6 PLA1A IMMP2L TBC1D8 NMD3 SYCP2 ZHX1 POT1 CPS1 NPAS3 UQCC2 ARHGAP21 SCML4 FAT3 JARID2 PTPRN2 GRIN2B ERBB4 OR5D13 NBPF15 MROH7 L3MBTL4 CX3CR1 CACNA2D3 TANGO2 SCN3A FAF1 ZKSCAN8 KLF12 FIP1L1 ASB17 ARL4D IKZF4 EGF JAG1 STK38L LRIG2 SDC3 CUX1 VPS13B CERS3 VANGL1 GABRB3 ADGRF5 CDH23 ADK EFNA5 ACTR3C TBC1D8B PRPF8 SPATA17 CAMK1D MYT1 HEPHL1 PTPRD ELAVL2 TEX53 USH2A REXO1 NTRK3 CCDC73 ZNF804B IL13RA1 GALNT10 MAP3K13 APTX FAM135B ZKSCAN1 PAK4 HSPBAP1 HIVEP1 GRIA4 PDE7B NLGN1 ZHX3 CTLA4 ZNF875 WNK2 FGF23 CFAP65 SCAND3 SHANK2 APLP2 TENM2 STARD13 RALGPS2 NKAIN4 FAHD2A MAGI2 CSMD3 OBSCN BRINP2 SLC6A2 CDH2 CNTNAP5 FHOD3 ZIC1

Column: NIHMS629795-supplement-5.xlsx-Supp_Table_4-Unnamed_34
Genes (348): FYCO1 FZD8 SLC6A2 TRPC4 RAB9B NFIA PSG1 FIP1L1 UNC13A ADGRG4 CLIC5 FGF23 SESN3 ZKSCAN1 OGDHL NTRK3 QKI PPP1R37 TSSK3 OBSCN KCNIP4 SHFL ARHGAP21 GAB1 ZNF726 CACNB4 CNTN5 CLRN1 CCDC34 ROR2 INSIG1 ZNF804B SCAND3 NR5A2 TMEM268 FLI1 IKZF4 PWWP2B FOXK1 PCOLCE2 FGF13 SLC1A6 MAPK3 PTPRD SP140 ARHGAP32 CSMD3 AKAP6 RPS6KA2 DUS4L HS6ST2 HIVEP1 INPP4B BRINP2 CYTH1 KLF12 SLC1A7 LHFPL3 TAF7L CTLA4 FANCI MACROD2 ERBIN ODAM TUBA4A USH2A NOL4 VAV2 PLB1 L3MBTL4 EVI5L MUC12 VANGL1 MAP2K3 SLC24A5 FAT3 SCN3A PABPC5 APLP2 FRMD1 LRRC9 PTPN4 PNPLA4 NMD3 SLC3A2 MYT1 DENND3 DSN1 GRIA4 GFOD1 NCOR1 SPATA17 EYA4 TMCO4 RHOJ KCNH5 CCDC73 TCF12 RBMS3 PLA2G2C GRID1 AFDN SIPA1L2 RNF150 FAF1 EXOC4 AIFM1 PRKAR2B NLGN1 KCNT1 LNX1 LRP1B ARHGEF11 ZIC1 SLC7A10 CDK5RAP2 SLC15A5 AKAP11 DEPDC4 JARID2 TMOD1 SDC3 JAG1 TTC28 KCNMB2 ELAVL2 SLC16A7 ACTR3C TBC1D5 ROBO2 FUT9 GCM1 LRMDA GREB1L SYT9 UQCC1 PRKN HEPHL1 ACER3 CFAP65 CIBAR2 LSAMP SYNPR DCHS2 MTX2 CXCL13 ADAM12 PCGF3 RAMP3 CAMK1D ZNF717 PRDM5 LDB2 EFNA5 PLG APOLD1 SEC16B CDH8 FAHD2A STX8 ZKSCAN8 TBC1D8B FBN1 ADGRF5 PSMC4 ASIC2 ZHX3 HSPA8 HOXC4 WWOX SHANK2 BRINP1 CSMD1 YWHAH NUAK1 VPS13B DMRTA1 ZHX1 RGS22 CUX1 STK38L ZNF536 NTM NR2F6 ZNF75D GALNTL6 CHST8 GRID2 EML1 TCF7L2 CD200R1 HSPBAP1 SLC25A26 MAGI2 CERS3 THSD7B ZNF676 APTX IFNGR1 ZSWIM5 MUC20 OR13F1 DCAF8L2 FSTL1 EGF SLC25A12 BMPER TANGO2 ACSBG1 GABRB3 REXO1 AKAP13 MED10 EPHA6 SYCP2 FMOD MBNL1 TRIM11 NEDD4 EFCAB5 CTNNA3 NALF1 UQCC2 MRPS22 CEP112 CACNA2D3 PAH DAB1 ZNF875 ACTN1 HOPX OPRL1 PALM2AKAP2 CFAP20DC SH3BP4 PDE7B CDH23 FMN2 ZNF385D FBXL7 PTPRS COL22A1 SGCZ NRG3 RNF24 ASTN1 GNB1 CACNA1I SPPL2B VEPH1 PAX1 GALNT10 LRP2 PMEPA1 EXOC6 FOXP2 C8orf34 ARL4D KCNK1 WNK2 ABI3BP RAPGEF4 CPE ZDHHC11 NPAS3 PHRF1 ABCA12 RALGPS2 SGCD OPRPN ENDOD1 PTPRN2 FAM110B ZNF705G ARAF CREB5 CDH2 TP53BP2 IL13RA1 DGCR8 DCC TENM2 TENM3 TMEM132C PDE4B NCKIPSD NTN1 FSTL5 ASB17 SLC9A9 OSBPL5 GPC6 OXSR1 IMMP2L NKAIN4 RALYL CX3CR1 DMD PLA1A CPS1 TMPRSS3 IVD FGD6 TBC1D8 NBEA GPM6B ADK TM9SF3 BNC2 MAP3K13 PAK4 FAM135B DNAH3 CFAP69 CNTNAP5 CADPS2 CASS4 NCKAP5 FOXL1 BRAF SGMS1 TEX53 GPSM1 NAALADL2 NABP1 POT1 POF1B PTMA CRHR1 TNKS LRIG2 TDRD1 FHOD3 MBD5 CCDC148 SLC25A47 RASA3 MRM3 PDE4DIP GFRA1 IDUA PRPF8 VCL GPR26 ERBB4 MROH7 SATB2 SCML4
